Paper: PMC9648056 (part 2 of 2)
Source: Rummagene, which extracts columns of genes from supplementary tables. Genes are given as human symbols even where the study used another organism, and not in the table's order.

Column: 12964_2022_991_MOESM15_ESM.xlsx-Table_S6-Unnamed_3
Genes (685): ABHD14B ACAA2 ACADVL ACOT7 ACOT9 ACP1 ACTA2 ACTB ACTG1 ACTN1 ACTR10 ACTR1B ACTR3 ADH5 ADI1 ADIRF ADSS2 AHSA1 AK1 AKIP1 AKR7A2 ALDH1A2 ALDH1A3 ALDH9A1 ALDOA AMZ2 ANAPC11 ANXA1 ANXA11 ANXA2 ANXA3 ANXA4 ANXA5 ANXA7 AP1M2 AP1S1 AP2M1 AP3S1 APOBEC3C ARF1 ARF4 ARF5 ARL1 ARL2BP ARL3 ARMC10 ARPC1A ARPC2 ARPC5 ASS1 ATIC ATP5F1A ATP5F1B ATP5F1C ATP5F1D ATP5MC1 ATP5MF ATP5PB ATP5PD ATP5PO ATXN10 B4GALT4 BANF1 BDH2 BEX3 BFAR BORCS7 BTF3 BUB3 BUD31 BZW1 C11orf58 C12orf57 C12orf75 C1QBP C1orf122 C1orf198 CACYBP CALB2 CALD1 CALM1 CALM2 CAP1 CAPG CAPN1 CAPN2 CAPZA2 CAPZB CARHSP1 CAV1 CAV2 CAVIN1 CAVIN2 CAVIN3 CBX1 CBX3 CCNB1 CCNG1 CCNI CCT2 CCT3 CCT4 CCT5 CCT6A CCT7 CCT8 CD151 CD82 CD99 CDC37 CDC42EP1 CDKN3 CENPW CEP15 CETN2 CFAP36 CFL1 CFL2 CHCHD2 CHMP5 CHPF CISD1 CKS1B CKS2 CLIC1 CLIC4 CLTB CLU CMAS CMPK1 CNIH1 CNN1 CNN2 CNN3 CNPY2 COL1A1 COMMD4 COPB2 COPG1 COPS6 COPS8 CORO1C COX11 COX6A1 COX7A2 COX7C COXFA4 CPPED1 CRABP2 CREB3 CRIP1 CRIP2 CRYAB CSDE1 CSNK2B CSRP1 CTBS CTHRC1 CTNNA1 CTNNAL1 CTTN CUTA CYB5R3 CYCS CYSTM1 DAP DCTD DCTN2 DCTN3 DES DGUOK DKK3 DMKN DNAJA1 DNAJB4 DOK5 DPYSL3 DSTN DTD1 DYNLL1 DYNLRB1 DYNLT1 DYNLT2B DYNLT3 EBNA1BP2 ECI2 EDARADD EDF1 EEF1B2 EEF2 EFEMP1 EFEMP2 EHD2 EID1 EIF2B1 EIF2S2 EIF3F EIF3I EIF3K EIF3L EIF3M EIF4A1 EIF4A2 EIF4E2 EIF4G2 EIF5A EIF6 ELAVL1 ELOC ENO1 ENOPH1 ERG28 ERGIC1 ERH ETFA EZR FAM114A1 FAM162A FAM177A1 FAM3C FBXO2 FDPS FERMT2 FEZ1 FH FHL1 FHL2 FIBP FIS1 FKBP10 FKBP1A FKBP3 FSCN1 FSTL1 FTSJ1 GAPDH GAS6 GBE1 GDI2 GET3 GFPT1 GFUS GGCT GHITM GLO1 GLRX3 GNG11 GNG12 GPR137 GPX8 GSTA4 GSTM3 GSTP1 GSTT1 GUK1 GYG1 HARS1 HDLBP HIBADH HIGD1A HINT1 HK1 HLA-G HMGA1 HMGB3 HMGN1 HMGN3 HNRNPA1 HNRNPA2B1 HNRNPAB HSBP1 HSD17B10 HSP90AA1 HSP90AB1 HSPA8 HSPB1 HSPB7 HSPD1 IFI27 IFI27L1 IFI44 IFI6 IFIT1 IFITM1 IFITM2 IFITM3 IFRD2 IFT43 IFT57 IGFBP2 IGFBP4 IGFBP6 IGFBP7 IGFL2 IL32 ILF2 ILK IMPDH2 ISG15 ISOC2 ITGB1 JPT1 KDELR2 KDELR3 KRT18 KRT19 KRT7 KRT8 LARP6 LDHA LDHB LGALS1 LGALS3BP LIMA1 LMNA LOX LSM4 LTAP1 LXN LY6E MAGED2 MAL2 MAP1LC3B MARCKSL1 MCTS1 MDH1 MDH2 MEST METTL9 MFAP5 MFGE8 MGST1 MICOS10 MIF MLF2 MLLT11 MOCS2 MORF4L1 MORF4L2 MPV17 MRFAP1 MRPL24 MRPS2 MRTO4 MSLN MSRA MT2A MTCH1 MVP MX1 MYL12A MYL12B MYL9 MZT2A MZT2B NAA10 NAA50 NABP2 NACA NAP1L1 NAXE NBEAL1 NBL1 NDN NDUFA7 NDUFAB1 NDUFAF2 NDUFAF3 NDUFB5 NDUFB6 NDUFS4 NDUFS5 NDUFV2 NEK7 NENF NHERF1 NIPSNAP3A NIT2 NME1 NME7 NNMT NPDC1 NPM1 NQO1 NT5C NT5DC1 NUDCD2 NUDT5 NUTF2 OAT OCIAD2 ODC1 OLA1 OPTN OSTC PAEP PAPSS1 PARK7 PARP3 PARVA PCLAF PCNP PCSK1N PDAP1 PDHA1 PDLIM1 PDLIM2 PDLIM3 PDLIM4 PDLIM7 PDZD11 PEA15 PEBP1 PERP PEX19 PFDN2 PFN1 PFN2 PGAM1 PGK1 PGM1 PGRMC1 PHB1 PHLDA2 PHPT1 PKIG PKM PLA2G2A PLIN3 PLOD2 PLP2 PLS3 POLE4 POLR1D POLR2C POLR2E POMP PON2 PPA1 PPDPF PPIA PPIC PPP2R1A PRAF2 PRDX1 PRDX2 PRDX3 PRDX5 PRDX6 PRELID1 PRMT1 PROCR PRR9 PRSS23 PSMA2 PSMA3 PSMB1 PSMB2 PSMB5 PSMB6 PSMC4 PSMC5 PSMD13 PSMD2 PSMD3 PSMD8 PSME1 PTGER3 PTGES3 PTGR1 PTMS PTOV1 PTS PTTG1 PYCR1 PYURF QSOX1 RAB11A RAB11B RAB2A RAB34 RABAC1 RACK1 RAMP1 RAN RANBP1 RARRES1 RARRES2 RARS2 RBBP7 RBM3 RCN1 RCN2 REC8 REXO2 RGS3 RGS4 RGS5 RHEB RHOA RHOC RIC8A RNF14 RNH1 RPL10A RPL11 RPL13A RPL14 RPL15 RPL19 RPL23A RPL26 RPL27 RPL29 RPL3 RPL32 RPL36 RPL37 RPL37A RPL4 RPL5 RPL6 RPL7A RPL8 RPL9 RPLP0 RPLP1 RPS13 RPS15 RPS18 RPS23 RPS24 RPS27A RPS27L RPS3 RPS4X RPS5 RPS6 RPS7 RPSA RRAGA RRAS2 RRM1 RSU1 RTCA RTRAF RUVBL1 RUVBL2 RWDD1 S100A10 S100A11 S100A13 S100A16 S100A6 SAE1 SBDS SCFD1 SCOC SCP2 SDC2 SDHC SEC23A SELENOM SELENOW SERBP1 SERPINB2 SERPINE1 SERPINH1 SGCB SH3GLB1 SHISA4 SKP1 SLC12A8 SLC25A3 SLC25A4 SLC25A5 SLC25A6 SLPI SMS SMYD3 SNAP23 SNRPB SNU13 SNX6 SNX7 SOD1 SPARC SPATA20 SPATS2L SPCS1 SPON2 SRM SRP14 SRP9 ST13 ST6GALNAC6 STMN1 STMP1 STOML2 STRAP SUCLA2 SUCLG2 SUGT1 SUMO2 SYAP1 SYNCRIP TAF6 TAGLN TAGLN2 TAX1BP3 TBCA TBCB TBCE TCP1 TCTN1 TFG TFPI2 TGFB1I1 THY1 TIMM17A TIMP3 TINAGL1 TM4SF1 TMBIM4 TMED2 TMED3 TMEM106C TMEM14A TMEM14B TMEM14C TMEM230 TMEM98 TNFRSF11B TNFRSF12A TOM1L1 TOMM7 TP53I3 TPD52L1 TPGS2 TPI1 TPM1 TPM2 TPM4 TPT1 TRAF7 TRAPPC2L TSPAN3 TSPO TSTD1 TUBA1C TUBB TUBB2A TUBB6 TUSC3 TWF1 TXN TXNL1 TYMS UAP1 UBB UBE2E3 UBE2N UCHL1 UCHL3 UFC1 UGP2 UPK1B UPK3B UROD USP11 VAMP3 VBP1 VDAC1 VDAC2 VIM VKORC1 VPS29 WASHC3 WDR1 WDR41 XRCC6 YWHAE YWHAH YWHAQ ZNF90

Column: 12964_2022_991_MOESM15_ESM.xlsx-Table_S8-Table_S8_Markers_that_distinguish_cancer-associated_fibroblast_clusters_via_differential_expression_features
Genes (21): C1R CCNA1 CLDN4 EEF1G FABP5 HBA2 HBB IFI44L IGLL5 LAMC2 MT-CO2 MT-CO3 MT-ND1 MT-ND4 NME1-NME2 RPL17 RPL21 RPL36A RPL9 RPS10 RPS26

Column: 12964_2022_991_MOESM15_ESM.xlsx-Table_S9-Unnamed_4
Genes (109): AGRN ANGPTL2 ANGPTL4 ANXA1 APP BAG6 C3 CADM1 CADM3 CCL13 CCL19 CCL23 CCL28 CCL3 CCL5 CD69 CD70 CD96 CD99 CDH1 CDH2 CLEC2B COL1A1 COL1A2 COL4A2 COL6A1 COL6A2 COL6A3 COL9A2 COL9A3 CSF1 CXCL12 DSC2 DSG2 EFNA1 EFNA4 EFNA5 EFNB1 EPGN F11R FGF18 FGF7 FN1 GAS6 GDF15 GRN GZMA HLA-DMA HLA-DMB HLA-DPA1 HLA-DPB1 HLA-DQA1 HLA-DQA2 HLA-DQB1 HLA-DRA HLA-DRB1 HLA-DRB5 HLA-E HLA-G HSPG2 ICAM1 ICAM2 IGF1 IGF2 IL10 IL16 ITGB2 L1CAM LAMA3 LAMA4 LAMA5 LAMB1 LAMB2 LAMB3 LAMC1 LAMC2 LGALS9 MAG MDK MIF MPZL1 NAMPT OSM PDGFB PDGFC POSTN PROS1 PTN RARRES2 RETN SELL SELPLG SEMA3C SEMA4A SEMA4C SEMA5A SIGLEC1 SPP1 TGFA TGFB1 TGFB3 THBS2 THBS3 THY1 TNC TNFSF12 TNFSF13B TNXB VTN

Column: 12964_2022_991_MOESM15_ESM.xlsx-Table_S9-Unnamed_5
Genes (64): AXL C3AR1 CADM1 CADM3 CAP1 CCR1 CCR10 CCR7 CD27 CD36 CD4 CD44 CD47 CD74 CD99 CDH1 CDH11 CDH2 CMKLR2 CSF1R CXCR4 DAG1 DSC3 DSG2 EGFR EPHA2 EPHB2 F11R F2R FGFR1 FGFR2 FPR1 HAVCR2 ICAM1 ICAM2 IGF1R KLRB1 KLRC1 L1CAM LILRB2 LRP1 MAG MPZL1 NCR3 NUCLEOLIN PDGFRA PILRA PLXNA1 PLXNA3 PLXNB2 PLXND1 PODXL PTPRC PVR SDC1 SDC2 SDC3 SDC4 SELL SORT1 SPN TGFBR2 TNFRSF12A TNFRSF17

Column: 12964_2022_991_MOESM15_ESM.xlsx-Table_S9-Unnamed_10
Genes (35): AGRN APP CD70 CD96 CD99 CDH1 CHDH CRYGC EGF EPGN F11R FN1 GRN IGF1 IL10 IL16 ITGB2 L1CAM MAG MIF MPZ NAMPT OSM PROS1 PTN SELL SELPLG SEMA3B SEMA3F SPP1 THBS1 THY1 TNFSF12 TNFSF13B VTN
